Paper: PMC12482165
Source: Rummagene, which extracts columns of genes from supplementary tables. Genes are given as human symbols even where the study used another organism, and not in the table's order.

Column: 12864_2025_12092_MOESM1_ESM.docx-3-Gene_name
Genes (74): ANKS6, EMC9, REC8, PLPPR1, STX17, AP3B2, WHAMM, BNC2, TM9SF1, CPEB1, NEDD8, CER1, MRPL50, CLEC14A, BBS4, FSD1L, DCAF11, FKTN, INSYN1, TINF2, ERP44, FITM1, NRL, RPS17, PGAP4, TMEM38B, HOMER2, TTC39B, PSME2, TSSK4, RNF20, TGM1, CELF6, ADPGK, GABBR2, COL15A1, MDP1, REC114, FSD2, HCN4, SMAD2, IPO4, ZDHHC21, PSME1, DHRS4, TGFBR1, CHMP4A, GALNT12, GRIN3A, FREM1, ALDOB, PDE8A, ARIH1, ZNF189, TMEM202, CPNE6, HEXA, TBC1D2, NPTN, PARP6, CARMIL3, NEO1, GMPR2, RNF31, PCK2, IRF9, KLF4, SLC44A1, PSIP1, BAAT, RAD23B, PKM, CCDC171, NR4A3
